Source: Rummagene, which extracts columns of genes from supplementary tables. Genes are given as human symbols even where the study used another organism, and not in the table's order.

Genes (32): DNAL1, DNAJB13, TTC12, DNAAF19, CCDC39, SPEF2, HYDIN, DNAAF3, STK36, RPGR, DNAH9, TP73, NEK10, RSPH4A, FOXJ1, OFD1, DNAH1, CFAP74, CCDC40, DNAI1, GAS2L2, RSPH3, TUBB4B, DNAI2, RSPH9, MCIDAS, CCNO, RSPH1, NME5, DNAH11, IFT74, DNAH5
Column: cells-13-00974.nxml-Table_1-Approved_Gene_Name_Other_Gene_Names

Genes (46): NEK10, RSPH1, DNAI2, TTC12, CLXN, DNAJB13, CFAP298, RSPH3, DRC1, SPEF2, DNAAF3, CFAP300, DNAAF11, DNAAF4, SPAG1, HYDIN, DNAAF1, DNAH11, DNAH1, DRC4, NME5, DNAH9, DNAAF5, NME8, DRC2, ODAD2, DNAAF19, CFAP221, CCDC39, DNAAF2, LRRC56, RSPH9, DNAL1, CCNO, MCIDAS, CFAP74, DNAH5, CFAP57, ODAD4, GAS2L2, RSPH4A, ODAD1, CCDC40, STK36, ODAD3, DNAI1
Column: cells-13-00974.nxml-Table_2-Gene

Paper: PMC11171568
